Paper: PMC11574271
Source: Rummagene, which extracts columns of genes from supplementary tables. Genes are given as human symbols even where the study used another organism, and not in the table's order.

Column: 41419_2024_7245_MOESM2_ESM.docx-1-Gene
Genes (13): ASAP3, DCHS1, FGFR4, GRB7, MDK, MMP12, MST1R, NRCAM, NTN4, PARD6A, PLAT, PTP4A3, SEMA4A
